Paper: PMC12098748
Gene lists read by software from the paper's tables and supplementary files (Rummagene). Names were converted to human gene symbols, whatever the organism studied; row order is not kept.

Column: 41467_2025_60074_MOESM7_ESM.xlsx-2d-Supplementary_Data_2d_List_of_flow_cytometry_antibodies_used_in_Fig_4e_Supplementary_Fig_20
Genes (6): PTPRC CD44 CD4 SELL CD69 CD8A

Column: 41467_2025_60074_MOESM7_ESM.xlsx-2g-Supplementary_Data_2g_List_of_flow_cytometry_antibodies_used_in_Supplementary_Fig_27b
Genes (6): LAG3 SELL CD4 CD8A CD44 CD69

Column: 41467_2025_60074_MOESM10_ESM.xlsx-Fig_S3-Unnamed_1
Genes (296): OLR1 JUNB PTGS2 SELL MXD1 NFKB1 IRF2 DUSP2 IFNAR1 PSEN1 CD70 IL6 KIF1B ETS2 PSMB9 BTG3 PARP12 OSM TLR3 JAK2 IFI27 PSMA3 C3AR1 LAP3 SAMD9L EGR2 ARID5B PPP1R15A IL23A PELI1 IL10RA OGFR GABBR1 IL6ST KLF2 TRIM14 CD82 TNFRSF1B TNF TNFAIP6 RNF213 AXL ISG15 ISOC1 RNF144B CLEC5A ITGB8 IL1B TNC SLC11A2 CCL5 LYN NR4A1 SRI OASL EMP3 HLA-DMA DUSP4 IFIH1 ISG20 TIMP1 MTHFD2 PHLDA1 RSAD2 ST8SIA4 LITAF BCL6 CXCL8 STAT1 PTGER4 CSF1 CD86 IER3 EGR3 PDE4B INHBA TNFSF9 ZFP36 SGK1 DHX58 PLAUR PLSCR1 NFKB2 IFI35 IER2 GADD45B PTPN1 LY6E BTG2 EBI3 RELB VCAM1 EIF2AK2 APOL6 HELZ2 TGIF1 BST2 IFI44L RHOB HLA-DRB1 NFKBIE IFIT1 CEBPD MX1 CCNL1 AREG LCP2 ADRM1 CXCL9 IRAK2 CCRL2 MX2 FGL2 SLC2A3 SERPINE1 SELENOS IRF9 ICAM1 FOS PSME1 TAP1 KLF9 CEBPB SAT1 IL4R KDM6B NFIL3 P2RX4 XAF1 NAMPT IL18R1 EGR1 FCGR1A ID2 REL MAP2K3 SLC1A2 TIPARP TXNIP GPR18 MAFF FPR1 VAMP5 EIF1 RIPK2 KLF4 PLAU B2M SMAD3 GPR183 MAP3K8 BCL3 IL10 IRF7 G0S2 OAS2 GBP4 IER5 NFAT5 EDN1 MARCO ZC3H12A PLEK ADAR FOSB LYSMD2 HERC6 ZNFX1 NINJ1 IL18 TRIB1 RIGI DUSP5 NMI SSPN PSME2 DUSP1 DNAJB4 IRF1 CD69 SOCS3 STAT3 TAPBP SOD2 PTAFR IFIT3 RCAN1 SAMHD1 FOSL2 SNN PLK2 LPAR1 TUBB2A USP18 KLF10 NFE2L2 TRIM26 VAMP8 IFI44 C5AR1 CSF3R NLRP3 GEM RNF19B IFIT2 BIRC2 PMEPA1 IFI30 CCL4 CD74 MSR1 KLF6 CIITA SOCS1 MYC HLA-DQA1 CMPK2 CD14 JUN NCOA3 CD40 RGS16 BCL2A1 CDKN1A PLA2G4A ZBP1 YRDC BIRC3 STAB1 SLAMF1 HBEGF ATF3 IFITM3 TRIM25 CASP1 IRF8 PFKFB3 PTPN2 VEGFA SPPL2A IL7R ATP2B1 LGALS3BP IRF4 IL15 UBE2L6 MCL1 PML JAG1 NR4A2 OAS3 RGS1 SP110 EPSTI1 XCL1 PTPRE CCL2 IL1A TLR2 PER1 AUTS2 DDX60 HIF1A PTPN6 ABI1 IFITM2 CCND1 NR4A3 CXCL10 SEMA4D PTGER2 UPP1 F3 CFLAR TANK SLC31A2 TLR1 PARP14 B4GALT1 CCR7 CD83 TNFSF10 MARCKS RAF1 NFKBIA PNRC1 GADD45A CD55 IRS2 TNIP2 TNFAIP3 BTG1 RASGRP1 CYBB PNPT1 ARL4A
